Source: Rummagene, which extracts columns of genes from supplementary tables. Genes are given as human symbols even where the study used another organism, and not in the table's order.

Genes (7): RAB32, RIPK2, CCDC122, NOD2, IL23R, TNFSF15, LACC1
Column: NIHMS62306-supplement-2.pdf-10-Unnamed_3
Caption: locus. However, we did see association at the 11p13 locus (rs2057178, P = 0.00068, **Supplementary Table 1**)

Paper: PMC4414475
